Paper: PMC8850418
Gene lists read by software from the paper's tables and supplementary files (Rummagene). Names were converted to human gene symbols, whatever the organism studied; row order is not kept.

Column: 41598_2022_5838_MOESM4_ESM.docx-4-Gene
Caption: were categorized to the different phenotype groups based on anatomical sites and pathogens (Table **S1**)  Supplementary Tables
Genes (6): ABO HLA-DRB1 DISP2 PPP1R14A PPIP5K2 HLA-DQA2
